Paper: PMC8554122
Source: Rummagene, which extracts columns of genes from supplementary tables. Genes are given as human symbols even where the study used another organism, and not in the table's order.

Column: Table_2.xlsx-Genes-Table_S2_List_of_genes_dysregulated_in_familial_and_sporadic_FTD_in_at_least_3_out_of_4_arrays
Caption: of 4 studies, including 9 downregulated genes and 41 upregulated genes (Figure 3 and **Supplementary Table 2**)  Pathway analysis  Click here for additional data file
Genes (48): SERBP1, TAL1, CDIP1, BCKDK, RHOQ, ANXA6, SRSF7, KAT6A, VCAN, PPP1CC, SASH1, TEP1, KDM6A, MEGF9, GPC4, DDX23, SYNCRIP, PHLPP1, CREBBP, AGFG2, ZMIZ2, NCAPD2, STEEP1, TRIM8, CDC14B, YRDC, FBXL8, TBL1X, SYNC, SSPN, ICA1, MTA1, PARD3, ARHGAP6, KDM5A, HEY2, ITGA7, SPEN, PDZD7, CAPG, TLR4, HIF3A, SLC38A2, IL6ST, GLUL, AEBP1, POLDIP3, CDK2AP1

Column: Table_2.xlsx-Genes-Unnamed_5
Caption: of 4 studies, including 9 downregulated genes and 41 upregulated genes (Figure 3 and **Supplementary Table 2**)  Pathway analysis  Click here for additional data file
Genes (86): CRHR1, HOXA10, CACNA1I, PBX2, TRIM29, KCNN3, BEGAIN, SOX4, WDR76, GP1BB, RFC1, CDC42BPA, CNOT4, VCAN, ADARB1, PQBP1, STC2, NTRK2, POLRMT, STBD1, CHPF, KCNA2, ANKFY1, CRACDL, RASGRP1, EMD, PVR, SRC, PRRC2A, HCN2, PDCD5, CACNA1G, SMARCD1, EPHB4, ZFYVE9, ENPP1, SEMA6C, DYRK1B, BMPR1A, SSPN, SH3BP1, TPM1, PTBP3, RANBP1, WFDC8, SLC50A1, YIF1B, TRIM31, GSTT1, PCDH1, NECTIN1, ADORA1, PCNX2, MRTFA, RUNDC3B, NCOR2, NBR1, GIGYF2, MAOB, FBXL8, PLSCR4, SERHL2, USP12, ARFIP1, ATXN2L, PDE4A, BAHD1, EHD2, KCNC2, CLBA1, SLC39A8, BCAN, PICALM, RAB29, ENTPD4, SYT12, HR, GYG2, RPS6KA4, TAOK2, DMWD, GSK3A, GALC, GPR162, MAPK11, POU3F1

Column: Table_2.xlsx-Venn_Diagram-Unnamed_2
Caption: of 4 studies, including 9 downregulated genes and 41 upregulated genes (Figure 3 and **Supplementary Table 2**)  Pathway analysis  Click here for additional data file
Genes (45): PPP1CC, HIF3A, SASH1, AEBP1, TLR4, SERBP1, CDIP1, PHLPP1, POLDIP3, CDC14B, GLUL, BCKDK, ANXA6, TRIM8, CAPG, YRDC, SPEN, AGFG2, ITGA7, SRSF7, ARHGAP6, NCAPD2, MEGF9, TAL1, TEP1, MTA1, HEY2, IL6ST, SLC38A2, STEEP1, SYNC, SYNCRIP, CDK2AP1, RHOQ, TBL1X, CREBBP, KDM5A, KDM6A, DDX23, PARD3, ICA1, GPC4, PDZD7, ZMIZ2, KAT6A

Column: Table_2.xlsx-Venn_Diagram-Unnamed_4
Caption: of 4 studies, including 9 downregulated genes and 41 upregulated genes (Figure 3 and **Supplementary Table 2**)  Pathway analysis  Click here for additional data file
Genes (83): WFDC8, SERHL2, PCNX2, CLBA1, PTBP3, TRIM31, CRHR1, BAHD1, GSK3A, NBR1, WDR76, RAB29, CRACDL, SLC39A8, KCNN3, TPM1, SH3BP1, RFC1, ADORA1, GALC, GIGYF2, BEGAIN, BCAN, KCNC2, KCNA2, ATXN2L, CACNA1G, SEMA6C, BMPR1A, PDE4A, DMWD, ANKFY1, HR, PICALM, PQBP1, MRTFA, USP12, RASGRP1, SLC50A1, MAPK11, SYT12, EHD2, TAOK2, YIF1B, HCN2, PVR, STBD1, ENPP1, CACNA1I, ADARB1, GYG2, TRIM29, DYRK1B, CDC42BPA, NECTIN1, ZFYVE9, GSTT1, CHPF, EPHB4, SOX4, PDCD5, SRC, GPR162, STC2, HOXA10, RUNDC3B, POU3F1, SMARCD1, EMD, ARFIP1, RANBP1, RPS6KA4, ENTPD4, PLSCR4, PCDH1, MAOB, PBX2, POLRMT, NCOR2, PRRC2A, CNOT4, NTRK2, GP1BB

Column: Table_3.xlsx-Sheet1-Table_S3_Transcription_factor_and_gene_interactions_analysis
Caption: analysis revealed 13 shared transcription factors regulating the familial FTD genes (Figure 6A and **Supplementary Table 3**)  Transcription factors analysis  Click here for additional data file
Genes (268): HLF, ELF3, ZNF71, LEF1, SP2, MXD4, ZNF610, ATF4, HDAC2, SOX5, TFAP4, GATA4, ZNF341, ZKSCAN1, YY1, ZNF584, EZH2, KDM1A, ZNF382, RCOR2, ARID4B, EBF1, JUNB, CEBPD, SMAD4, SSRP1, ARID1B, MLX, ZNF207, ZNF101, GATA3, CUX1, ZNF512, NR2F2, PRDM1, FOXK2, CREB3L1, ARNT, REST, USF1, TEAD1, HDGF, SAP30, DMAP1, ZNF76, ZEB1, INSM2, EED, HDAC1, IRF1, RARA, KLF4, FOSL1, MNT, PML, RELA, CTCF, NR2F6, ZFP2, IKZF1, MAFK, NFE2, MEF2D, HMBOX1, TSHZ1, CCNT2, ZC3H11A, EGR2, GTF2F1, FOXA3, FOXM1, ETS1, ZBTB1, HMGN3, E2F4, MBD1, KLF13, MYC, NCOR1, ESRRA, MLLT1, ZFP37, HMG20B, MITF, THRAP3, BCL11A, GMEB2, ZNF83, ADNP, HDAC6, THAP1, DEK, ZNF18, ZBTB33, ATF1, ZFP64, SMAD5, ZNF407, RERE, GATA1, SPI1, TBX21, ZNF639, RUNX3, KDM5B, KLF8, IRF2, SMARCE1, GLIS2, E2F5, ZNF140, KLF11, GTF2E2, EGR1, MXD3, NCOA1, NR2C2, PHF8, ZNF146, SP7, GATA2, HMG20A, DNMT1, ZNF143, PKNOX1, TEAD3, ZNF644, ZBTB26, FOXJ2, TCF7L2, HDAC8, MAZ, GLIS1, JUN, TGIF2, WT1, GLI4, ZNF292, TRIM28, ZBTB40, MIXL1, DDX20, SUPT5H, ZNF589, KLF7, ZNF641, ZNF335, HCFC1, ZNF197, SCRT1, ZBTB7A, RFXANK, CEBPG, MTA2, MYB, ZNF547, SIN3A, DIDO1, GATAD2A, CREB3, RAD51, POLR2H, TFE3, ZNF263, ZHX2, ATF2, POU5F1, GFI1B, TBP, KLF1, NFIA, ZNF2, NFIL3, KLF9, NRF1, RAD21, ETV4, CEBPB, HIC1, GABPA, ZBTB17, ZNF324, TFDP1, RNF2, L3MBTL2, THRB, PRDM10, NFRKB, HES1, SP3, CBFB, STAT1, PBX2, SP1, CREM, ZNF501, BACH1, TAF7, RCOR1, GATAD2B, CREB1, ELF1, CEBPA, WRNIP1, ZHX1, ZNF24, FOXA2, POLR2A, BCL11B, IRF4, ZNF175, ZFX, ZNF384, BHLHE40, ETV1, NR4A1, DRAP1, ZNF580, SMARCA5, ZNF623, HBP1, ZNF138, CDC5L, RXRB, TRIM24, TCF7, CBX8, SUZ12, MAX, ZNF121, BCOR, KLF16, MXI1, CHD1, UBTF, BCL6, CTBP2, ID3, ATF3, TEAD4, ZBTB11, RBBP5, JUND, MBD2, USF2, GTF2A2, ZNF558, DPF2, ZNF7, GATAD1, ELK1, GTF2B, ZNF423, ZNF394, PPARG, TARDBP, CTBP1, MYNN, SMARCA4, FOSL2, NFYC, KLF6, NR2F1, SIRT6, SOX13, ZNF366, TRIM22, SCRT2

Column: Table_3.xlsx-Sheet1-Unnamed_3
Caption: analysis revealed 13 shared transcription factors regulating the familial FTD genes (Figure 6A and **Supplementary Table 3**)  Transcription factors analysis  Click here for additional data file
Genes (72): GATA2, ESR1, KLF4, GATA3, KLF5, STAT1, POU2F2, NKX3-2, PRDM1, YY1, FOXC1, CREB1, PAX2, HOXA5, NFKB1, RELA, PPARG, FOXD1, SOX10, ELK1, IRF2, NRF1, HNF4A, REL, SOX5, NKX2-5, ZNF354C, ELF5, FOXL1, NOBOX, JUND, SRF, CEBPB, SPIB, BRCA1, NR2F1, TFAP2A, SP1, TEAD1, USF2, ELK4, NFIC, FOXA1, SREBF1, NR3C1, FOXF2, TP63, NFATC2, PDX1, JUN, RUNX2, USF1, E2F1, SREBF2, HINFP, ARID3A, MAX, EGR1, FOXI1, PBX1, PRRX2, FOXO3, E2F6, MEF2A, SRY, EN1, TP53, NFYA, MYB, STAT3, TFAP2C, FOS

Column: Table_3.xlsx-Sheet1-Unnamed_6
Caption: analysis revealed 13 shared transcription factors regulating the familial FTD genes (Figure 6A and **Supplementary Table 3**)  Transcription factors analysis  Click here for additional data file
Genes (173): RCOR1, PBX1, ELF5, KLF4, HOXB4, IRF8, MYBL2, SMAD2, ESR1, FOXA2, ARNT, CCND1, TCF4, MYC, ESR2, TCF3, CREB1, ASXL1, HSF1, BACH1, PAX3, ATF3, JARID2, THRA, NR3C1, SOX9, CTNNB1, STAT3, RAD21, E2F1, FOXP1, PAX6, CIITA, PADI4, POU3F2, AP1S2, MECOM, XRN2, ZNF217, MYB, SRY, ASH2L, DACH1, SETDB1, PRDM14, DMRT1, SALL4, NUCKS1, EOMES, NOTCH1, ELF1, PPARD, MEIS1, NR1H3, SMAD1, CREM, RUNX1, SRF, TFCP2L1, FOXP2, TP63, AR, RUNX2, CEBPA, DCP1A, TCF7L2, TP53, GBX2, TRIM28, DNAJC2, MYBL1, RELA, HNF4A, KLF1, DROSHA, CEBPB, EGR1, CNOT3, STAT4, RARG, HCFC1, BCL3, GATA4, CEBPD, ERG, NANOG, ZIC3, CDX2, RCOR2, CLOCK, HOXD13, FOXP3, E2F4, JUN, TTF2, ZFP42, MEF2A, ELK1, FLI1, GFI1B, MITF, SOX11, TFEB, OLIG2, CTCF, STAT5A, NR0B1, POU5F1, GATA3, NR1I2, RBPJ, TBX5, ZFX, VDR, LYL1, SIN3B, PPARG, SOX17, EZH2, ESRRB, SPI1, MTF2, SIN3A, TBP, YY1, LMO2, TEAD4, RNF2, PRDM5, TBX3, SUZ12, HIF1A, TFAP2C, PDX1, NFE2L2, CHD1, SMARCA4, AHR, NFIB, SMAD3, TFAP2A, EED, TCF7, YAP1, STAT1, CRX, ETS1, SMAD4, KDM5B, HOXC9, THAP11, GATA2, BMI1, MYCN, HTT, NACC1, WT1, REST, SCLY, FOXO3, GATA1, PHF8, PHC1, SREBF2, TET1, CUX1, SOX2, EP300, RCOR3, EWSR1, FOXM1, SREBF1, ZNF281

Column: Table_3.xlsx-Sheet1-Unnamed_10
Caption: analysis revealed 13 shared transcription factors regulating the familial FTD genes (Figure 6A and **Supplementary Table 3**)  Transcription factors analysis  Click here for additional data file
Genes (304): GFI1B, HES1, MXD3, ZNF639, FOSL2, ZNF207, CTBP2, L3MBTL2, IRF4, DIDO1, ZNF589, STAT3, MAZ, CEBPG, ZNF263, PRDM1, KLF1, POU5F1, USF2, MYC, ZNF146, DEK, ZNF138, MCM3, CUX1, LEF1, ELF1, ZNF512, SMARCA4, EBF1, MIXL1, MCM7, ADNP, ARID4B, MTA3, TFE3, HDAC1, CREB3, TSHZ1, ZNF382, USF1, JUND, TAF7, KDM5B, HMGN3, ZFP2, WT1, PKNOX1, FOXJ2, PML, THRAP3, TCF7, SOX13, SP2, KLF11, TCF7L2, ZBTB17, EGR2, SMARCA5, MEF2C, ZNF623, ZFP37, RARA, KLF9, MEF2D, POLR2A, MTA1, ZHX2, CBFB, MAX, ZNF217, TFAP4, BCL6, ZNF584, BHLHE40, FOXA2, ATF4, ARID1B, ZNF558, ZNF18, ESRRA, SUZ12, SSRP1, RELA, PPARG, TEAD3, HDAC8, SREBF1, NCOR1, ATF3, BCOR, SIN3A, ZFP64, SCRT1, REST, TRIM22, GATAD2B, ZNF101, KLF7, ZNF324, SETDB1, ETV1, RFX3, FOXM1, MTA2, CTCF, RAD21, EZH2, ZNF644, MLLT1, RUNX1, HDAC6, RFX1, YY1, HIC1, ETV6, RUNX3, GTF2E2, GABPA, TBX3, STAT1, ZNF264, INSM2, SREBF2, HMG20B, GATA2, ZNF7, ZNF394, CREM, ATF2, THRB, NFIA, ZNF407, TRIM24, ZKSCAN1, CHD2, RCOR1, NR2F1, WRNIP1, TRIM28, PRDM12, CEBPZ, MYNN, ARNT, MBD2, DMAP1, ZNF24, BCL11A, GATAD1, ZNF580, NR4A1, RXRB, DDX20, ZNF641, ATF1, DPF2, SP3, TEAD1, ZNF547, BACH1, GTF2A2, NFRKB, NCOA1, MAFF, ZNF707, MXD4, E2F5, NR2F6, MBD1, FOXA3, KDM1A, ZNF71, HMG20A, ELK1, BCL11B, EP300, CHD4, SMC3, JUNB, ZBTB26, SMAD4, MAFK, JUN, ZNF341, CTBP1, MBD4, KDM5A, HMBOX1, NFE2L2, KLF6, ZNF501, GATA4, ZBTB40, CREB1, YBX1, ZNF197, CCNT2, FOSL1, ZNF175, GMEB2, EGR1, SCRT2, TBX21, PRDM10, IRF1, FOXK2, PRDM2, RCOR2, MXI1, HDGF, CREB3L1, SMAD5, HDAC2, POU2F2, E2F4, ZNF423, CEBPD, NR2C2, ZNF366, SIRT6, TARDBP, SOX5, CHD1, CEBPA, TAL1, NFE2, ZBTB7A, RNF2, ZNF202, MITF, NRF1, RAD51, ZBTB33, SUPT5H, MLX, ZMIZ1, KLF16, EED, ZNF143, SIN3B, KLF4, GLI4, E2F6, SP7, ZFX, IKZF1, ETS1, RERE, ID3, ZNF384, SIX5, ETS2, ZNF76, ELF3, SAP30, PHF8, NFIL3, KLF8, CDC5L, GTF2B, BATF, SP1, POLR2H, RFXANK, SPI1, ETV4, GATAD2A, TFDP1, SMARCE1, ZNF8, KLF13, HBP1, MEF2A, HHEX, NFATC1, GLIS2, TEAD4, GLIS1, HCFC1, TSC22D4, IRF2, ZNF2, HNF4G, NFYC, GTF2F1, ZNF610, ZNF239, ZNF335, MYBL2, ZNF488, DRAP1, DNMT1, ZEB1, THAP1, ZBTB11, ZNF83, FOXA1, ZHX1, NR2F2, ZNF121, ZBTB1, GATA1, MCM5, TGIF2

Column: Table_3.xlsx-Sheet1-Unnamed_13
Caption: analysis revealed 13 shared transcription factors regulating the familial FTD genes (Figure 6A and **Supplementary Table 3**)  Transcription factors analysis  Click here for additional data file
Genes (85): STAT1, SOX5, CEBPB, YY1, NHLH1, SP1, FOS, SREBF1, GATA2, HLF, PBX1, TEAD1, MAX, PRDM1, NKX3-2, EN1, E2F1, PRRX2, TFAP2A, FOXO3, ELF5, PDX1, HINFP, RUNX2, RREB1, FOXD1, IRF1, NKX3-1, E2F6, NRF1, NFIC, FOXC1, REST, GATA3, USF1, FOXI1, SOX9, PPARG, NFIL3, NR2F1, ZNF354C, MEF2A, PLAG1, FOXL1, ELK4, NFYA, HOXA5, NR3C1, TFAP2C, FOXF2, EGR1, BRCA1, STAT3, SREBF2, FEV, FOXA1, TP53, POU2F2, TP63, PAX2, SPIB, PAX6, INSM1, KLF5, ARID3A, RELA, HNF4A, NR4A2, TFCP2L1, SRY, ZFX, JUND, IRF2, CTCF, ESR2, SOX17, SRF, NFKB1, REL, CREB1, USF2, SOX10, ELK1, ESR1, JUN

Column: Table_3.xlsx-Sheet1-Unnamed_16
Caption: analysis revealed 13 shared transcription factors regulating the familial FTD genes (Figure 6A and **Supplementary Table 3**)  Transcription factors analysis  Click here for additional data file
Genes (177): SMARCA4, JARID2, RUNX2, SALL4, OLIG2, FOXO1, TET1, ZFX, FOXA2, TCF7, TAF7L, POU5F1, DROSHA, KDM5B, KDM5A, SOX11, RCOR1, AR, SMAD3, THRA, TFAP2A, HNF4A, NFIB, AP1S2, NR3C1, RARG, TFEB, SREBF1, SIN3A, LYL1, SRY, SMAD2, NFE2L2, SCLY, ASXL1, MEF2A, TAL1, TCF7L2, SMAD1, ZFP42, RUNX1, TBX3, ASH2L, TCF3, GFI1B, PBX1, RNF2, ELK1, NR1I2, FOXO3, TFAP2C, CNOT3, ZNF281, PAX6, MEIS1, BACH1, RAD21, TEAD4, YAP1, RBPJ, ETS2, ARNT, EP300, HCFC1, DACH1, TRIM28, SOX2, CREM, CREB1, HOXD13, GATA4, LMO2, ZIC3, VDR, JUN, IKZF1, TP53, ZNF217, KLF1, STAT5A, PHC1, BCL3, NR0B1, ESR2, NANOG, FOXP1, TCF4, RCOR2, TTF2, SETDB1, STAT6, TFCP2L1, SMAD4, PPARD, DCP1A, ESR1, WT1, GATA2, STAT3, RCOR3, SIN3B, PRDM5, PPARG, CHD7, SPI1, GATA3, SRF, SUZ12, CTNNB1, IRF8, EOMES, BCL11B, ETS1, SOX9, ELF1, FOXP3, PDX1, PAX3, HSF1, GBX2, CDX2, RELA, SALL1, REST, PADI4, IRF1, HOXB4, GATA1, CRX, CTCF, ERG, FLI1, EED, CUX1, EGR1, CHD1, YY1, MYB, MECOM, ELF5, HIF1A, TBX5, E2F1, MYBL2, E2F4, FOXP2, POU3F2, PHF8, TP63, HOXC9, KLF4, SREBF2, CEBPB, EWSR1, ESRRB, MTF2, NOTCH1, KDM6A, STAT1, MYCN, DNAJC2, BMI1, MITF, SOX17, XRN2, NACC1, AHR, PRDM14, STAT4, TBP, DMRT1, THAP11, EZH2, CCND1, CDKN2AIP, MYC, ATF3
